Paper: PMC8127276
Gene lists read by software from the paper's tables and supplementary files (Rummagene). Names were converted to human gene symbols, whatever the organism studied; row order is not kept.

Column: 13059_2021_2376_MOESM7_ESM.txt--T
Caption: and POU2F3 (Fig. 5b). A total of 38 protein-coding genes were identified (Additional file **7**)  Additional file 7: Table S6. 38 protein-coding genes regulated by top 3 GI regulators
Genes (37): ZDHHC11B, TCEAL2, CFAP221, ACTR3C, PID1, FOLR1, ZNF385B, PLA2G1B, ERICH2, CLU, GPRC5C, CD302, TFPI, ROBO2, SUSD2, SELENBP1, ORM1, TMEM163, TMEM125, CYP4B1, COL4A3, CDKL2, ESYT3, PGC, CACNA2D2, RSPO2, ACADSB, HSDL2, MAOA, LIMCH1, ADGRV1, ABCA3, COL4A4, ABCC6, SFTPD, MAPK10, RGN

Column: 13059_2021_2376_MOESM10_ESM.xlsx-Annotation-Input_ID
Caption: Additional file 10: Table S9. Enrichment results of normal specific SEs associated genes by metascape
Genes (821): COX4I1, H1-8, TPRA1, COL4A2, GRPEL2, NCLN, MAP2K5, PDAP1, TENT2, MAGI3, CGNL1, RTN4, TIGD5, SNRK, SNRNP35, SEMA6A, SERPINF2, SLC1A1, MT1E, SNX1, MTCL2, THAP10, GFOD1, MIEF1, CNBP, KLF7, ZNF554, ALS2CL, PDLIM2, LCN6, GID4, CDHR4, PLXND1, DPYSL2, PLXNA1, PARD3, TMEM115, HOGA1, DNAL4, RIMS1, KL, HYAL2, DUS2, ZNF696, RUSC2, NEBL, CKB, ANKFY1, ZDHHC3, CLDN5, TSNAXIP1, HSPB6, ZNF594, SEMA3G, HSD11B1L, MPI, DMRTA1, MST1, ARHGAP29, SESN1, EFCC1, WWC2, NPHP1, TLE5, COMT, LDB2, DAG1, NRBF2, DLC1, CORO1C, SLCO2B1, HSPA9, RPA1, GTF3C4, EXOSC7, ZNF76, MT2A, REXO1, DAPK2, DIPK1B, AP1M1, FOXF1, PRICKLE2, KIFC3, BIN3, EPB41L2, CRADD, CMKLR1, SOCS2, SLCO3A1, CARHSP1, ENG, KLHL31, SLC47A2, ANGPTL7, FADS3, PCYT1A, MYBBP1A, TGFBR3, GPR20, SLC35A4, EIF2B1, RRP9, ITLN2, SLC5A1, SH2B3, FBXO45, SNAPC5, MKRN2, KLF2, ELN, LRRC36, GIMAP5, ZNF77, GRAMD2A, TAB1, GPR62, SPCS1, ZZEF1, TOM1L2, ANKRD29, GSN, PAPSS2, NUTF2, IQSEC1, PTPN21, SIN3B, DIS3L, MVB12B, SH3BP2, SLC25A25, DNAJB12, TREX1, STOML2, GRK5, GP9, NSUN6, INO80, EMC8, NDEL1, SLC25A11, PTH1R, CDC37L1, GJC2, DMWD, KMT5A, MBIP, TRUB1, CEP19, ZBTB16, CYP1A1, SPACDR, NCKAP5L, FAM32A, ZNF641, HEG1, FRAT1, CDC45, CELF2, SPATA6L, CETP, RCBTB2, CCBE1, ABHD6, HTD2, ZBED8L, UBE2G1, CBLN3, CREB3, GTF2H3, PTGDS, HRCT1, FAM174B, LRRC32, ARMC8, HBEGF, ARHGEF26, TLE6, FGF22, PPIF, MCF2L, PEX11G, ZNF502, TRAIP, PCDH12, KLHL18, SLC48A1, TXNRD3, ABLIM3, PTPRM, NCBP2AS2, ZFAT, GPRC5A, CAMKK2, FSTL3, SLC22A5, RPL32, C8orf58, FLII, NOP14, ADGRG1, RBM5, NHLRC2, SELENOW, GBA2, TMEM160, CFD, PALD1, LCAT, EDC4, SPOCK2, LCN12, CDC25C, APBB3, CSF3, SVIL, ADRA1A, PNMT, HDAC7, PPM1F, PAK2, TMOD3, SASH1, SYNPO, KIF1C, ENKD1, CIMIP2B, EEF1D, OR5A1, FAM53C, SCD5, DDX31, ATPAF2, LTF, CIMIP6, GATC, C16orf86, SNAP23, PIAS1, PAWR, LIMCH1, ARAP2, CLEC3B, WNT3A, RPL26L1, VAMP8, STARD13, MT1M, TCTA, SFTPB, BRAP, INPP5K, COQ9, NEDD4L, ALKBH5, NPNT, EVPLL, GSDMD, TM7SF3, NEDD9, LMTK1, RAP2A, TMEM240, CIAPIN1, TLN1, AKAP7, ENTREP2, TTLL11, TAS2R1, NRN1L, LRRC23, DNAH1, ROBO4, DELE1, NDST1, ZNF609, GATA6, ZNF501, SPAAR, ADO, CAMTA2, CPQ, WDR53, AVPI1, CAV2, MICOS13, SLC43A2, STARD9, MAFA, TIMP3, TPGS1, TMEM114, MED4, ARL13B, PLA1A, HFM1, INMT, LRFN3, GLYCTK, FAXDC2, SSH1, LONRF1, ZFP3, CCAR2, GAS6, INPP5E, RAPGEFL1, MUSTN1, TMEM259, ZNF277, NIBAN2, EMP2, INKA1, CLDN18, SGTA, FREM3, THRA, TRAK1, LIAT1, FRMD4A, WNT2B, MAN1B1, C13orf46, ADPRH, TUSC2, MARF1, IRS2, TMCC1, MN1, RASSF1, CRHR2, STAB1, GPSM1, GSK3B, TMIE, MON1A, NFATC3, SNX22, CHST14, CLK3, ATRIP, RIPOR1, SPTBN1, SLC39A8, TNNC1, NAPA, ZFP41, GLT8D1, GIMAP4, DNTTIP2, SUMO3, MLH1, AMOTL1, FBXO38, RNF123, CAPN7, ARNT2, STK24, CS, MLLT10, IFRD2, WDR81, ARAP3, MTAP, TNIP1, CCNY, FAM219B, TRPM3, MORN3, MAGI1, CSNK1G2, MTCH1, CYSTM1, ESD, INSM1, MKLN1, RNF113B, EDF1, HIF3A, LCNL1, ANKRD2, TMEM42, SH3BP5, RGP1, CCDC12, EML1, IRF1, ACADS, ACOX2, GALC, UBA7, FAAP20, LRRC49, HYAL3, RILPL1, SEMA3B, LSMEM2, TMEM100, SENP8, MYOZ3, RASSF8, PCBP4, C10orf105, IBA57, ITGA5, STX19, ADARB1, SMTNL2, SMYD4, EGFL7, NR3C1, DST, ITIH3, DDX28, ZNF423, ZBTB39, LIMS2, ABHD17A, SUPV3L1, USP38, CA4, CLIC5, FKBP1A, PHF7, MIER2, ARMC2, PLLP, ETF1, RTKN2, CYB5D2, BCAR3, DDX55, SEMA7A, DOHH, IL17D, RBMS3, GNA11, VWA8, PPFIBP1, ZMYND15, RBM6, AK1, N4BP1, PABIR1, NR2C2, ARHGEF3, FSTL1, DDHD2, LYPD2, CFAP92, MAPKAPK5, IFT88, SPRING1, GTF2F1, PLA2G1B, GOLGA4, KIAA1671, EEF1AKMT2, SLC12A8, FAM107A, TVP23A, CALM3, ARHGEF15, SSU72, CYB561D2, SMARCD1, CHRAC1, BANK1, KLF15, SLC7A6, ZNF623, PGM1, ENTR1, STPG4, ZBTB7C, CAPNS1, ZHX3, RGS12, AGPAT2, FBXO17, SLC2A3, SLC12A4, TAOK2, WFS1, CCL17, SKIDA1, ZNF662, UBL3, NAPRT, SH3TC2, PTP4A3, KIF9, RHOF, TEAD4, CIMAP1D, MYL9, FOXJ2, TPPP3, PLXNB1, SLC25A20, CDC16, ZNF852, PEMT, RAD54L2, SFTPC, ZNF106, MYZAP, SCHIP1, TEX261, INO80C, ADD1, TMCO6, SIRT4, SHISA5, EPAS1, GGT6, ATOH8, MCAT, CTNNA1, OR13C5, RNF167, TANC1, TSPAN15, NXN, UFD1, KLF6, SERPINF1, GIMAP6, CDKN2B, PSMD6, TLCD2, BUD31, EFCAB12, NECAP1, ZNF358, CCDC15, CAV1, POLRMT, NPR2, DOK4, ASAP1, FAM3D, DOCK9, HES5, ELK3, NICN1, TUBGCP3, PDLIM1, ANO6, AQP1, TAF1A, EIF4EBP2, MAP6, QKI, ARHGEF18, SLC19A1, KLF9, LRRC2, RFPL3, CRK, DAGLA, VPS33A, PALM2AKAP2, HPCAL1, CAVIN2, RABEPK, STARD3, VLDLR, PDGFB, LRRFIP1, RNF112, RB1, CD14, KHNYN, BRF2, ALDH2, GIMAP8, GNLY, MCRS1, MYRF, DAPK1, MICAL1, PEBP4, BAG5, PROS1, PRKCZ, RBM18, LZTFL1, TSEN2, TACC2, TIMM22, CWC25, LRRFIP2, SLC75A1, C8orf48, ST3GAL4, RHOA, GIMAP2, HEPN1, XPO4, SH2D3C, MRRF, DSCAML1, PPP6C, MTHFSD, ASH2L, NCKAP5, CDK2AP1, NME6, SCUBE1, NPDC1, ZNF655, COX17, GPBAR1, CFAP54, MGLL, PXDC1, NBEAL2, AMOTL2, PI16, GDPD3, SSNA1, PSKH1, PHLDB2, USP4, CENPT, PHLDB1, LAMA3, ZNF608, PSMB6, POLR2M, MYL11, PLAC8, PPP3CC, RNFT2, SLC6A4, WNT9A, ENTREP1, SEC22C, THAP11, ADRB2, PMPCA, GPR17, MED26, SPAG8, ARRB1, GCOM1, DYSF, UGGT1, MTMR10, NAV2, SYNGR1, SENP5, CENATAC, TRDMT1, GPX3, MINK1, ACER3, C20orf202, SMPD2, DUSP7, ABLIM1, HYAL1, CXCL16, ZNF707, ITM2B, GNAI2, VIPR1, MISP, DAB2IP, TNS1, SMAD3, VPS39, GIMAP7, GPD1, GASK1A, PFDN1, ATE1, RHO, PER1, MYO1C, EPM2AIP1, HERC1, BTBD16, SCAP, ARHGAP31, MAPK15, RBMS2, VSIR, PRPH, STXBP6, AFAP1L1, COX7A2L, ARHGAP35, SDCBP2, PPM1M, ABI3BP, AK3, PEAK1, PLEKHA1, PARP3, PXN, GUK1, PIP5K1B, F2RL3, RILPL2, SCARF1, NAA80, PALM, GIMAP1-GIMAP5, APEH, ULK4, SLC44A3, DMTN, ANXA3, DLG1, ST6GALNAC6, LRRTM2, DOCK4, RANBP10, TXNRD2, ANAPC2, PIGX, SORBS3, GRK4, CHCHD6, COL4A1, NHSL1, RNF187, TMEM74B, ACY1, NISCH, KPTN, SAP18, ATN1, TJP2, LUZP1, NKX2-8, NRROS, ZMYND10, INCA1, RGCC, COA8, PITPNM2, NEK4, CSK, SS18L2, VIM, ABR, GFOD2, FRAT2, PFKM, TSPAN12, SCAI, ERLIN2, TCAP, PLPBP, PITPNA, PPARG, PRPF8, LGI3, ARHGAP23, TCTN2, CCDC107, SLC26A6, BAP1, ABCC10, OVCA2, MGAT3, GIMAP1, DENND3, GPIHBP1, MED16, RCL1, ALDH3A2, ADRB1, ZAR1L, PHACTR1, MFSD2B, CCDC174, SEMA3F, ARHGAP45, HMG20A, MYL6, ZNF79, PRDM5, EFCAB6, SAMHD1, COL8A1, TJP1, SORBS1, DRC3, ACAD10, TRIAP1, DCLRE1A, NCBP2, CACNA2D2, SMAD7, SMG6, DPEP2, HK1, PHETA1, RPP14, IL4, DTHD1, ACKR5, LATS2, ENDOU, GALNT18, IP6K1, SMARCA2, AMT, PRIM2, MIEF2, DRG2, TGFB2, TRMT61A, PPCDC, NUDT18, MYL3, RILP

Column: 13059_2021_2376_MOESM10_ESM.xlsx-Annotation-Gene_Symbol
Caption: Additional file 10: Table S9. Enrichment results of normal specific SEs associated genes by metascape
Genes (821): LRRFIP1, CD14, AFAP1L1, CHRAC1, PLAC8, CACNA2D2, CTNNA1, NAV2, THAP10, TNNC1, MKLN1, ADRB2, PDGFB, DDX31, SUMO3, SLC25A20, ALDH2, ACOX2, PHACTR1, SLC47A2, PALD1, CDKN2B, UBE2G1, SGTA, LDB2, CETP, TIMP3, ALS2CL, NME6, SLC75A1, DDX55, GPD1, KIFC3, C20orf202, NPNT, TUBGCP3, SLC44A3, CIMIP2B, KLF9, ANAPC2, PPP6C, ZNF594, ERLIN2, POLR2M, SEMA3G, C10orf105, ZNF106, USP4, USP38, NSUN6, FREM3, SLC43A2, DMWD, NCKAP5, SHISA5, ZNF662, TRPM3, MST1, MT1E, GFOD2, NPDC1, TSPAN12, CGNL1, MISP, TCTA, ABLIM1, INO80, ZAR1L, FADS3, GPRC5A, SFTPC, DLG1, SPCS1, COX7A2L, CAMTA2, DRC3, SLC12A8, SENP5, HEG1, CCBE1, DOCK9, ARL13B, NPR2, NICN1, TMEM114, RILP, MYBBP1A, TPGS1, GIMAP1, SASH1, HEPN1, ZNF554, CCDC107, MUSTN1, ARHGAP31, SEMA3F, MVB12B, HYAL3, OR13C5, RHOA, DIPK1B, PRICKLE2, GRK5, RB1, NEDD4L, TLN1, LRRC36, ADRB1, BRF2, ARHGAP23, PPM1M, TXNRD2, VAMP8, TEAD4, MON1A, DIS3L, ETF1, NPHP1, PARP3, TPPP3, GFOD1, MCF2L, WDR81, DRG2, ADD1, FBXO38, HYAL2, EVPLL, FKBP1A, PHETA1, DTHD1, SMYD4, H1-8, GIMAP6, MYZAP, SUPV3L1, ZMYND10, AQP1, ZNF623, ABHD17A, PLLP, NR2C2, DDHD2, SCUBE1, PEBP4, SMARCA2, RCL1, PDAP1, LATS2, IL4, NR3C1, QKI, COX17, RHOF, SESN1, MCRS1, RTKN2, SVIL, ANKRD29, NXN, ADGRG1, DOHH, ZBED8L, GIMAP4, RBMS3, PTP4A3, ANXA3, HK1, C8orf48, SS18L2, EPB41L2, FAXDC2, C13orf46, LYPD2, GIMAP7, ZHX3, TJP1, MYL6, TMEM259, NEDD9, FRAT1, ROBO4, PXN, HPCAL1, PRPF8, CEP19, CCAR2, SIRT4, POLRMT, OR5A1, PSMD6, NCLN, NAPRT, PIGX, VLDLR, PPFIBP1, DUSP7, ARHGEF3, RPA1, CCDC174, PDLIM2, DYSF, MTMR10, STPG4, CHCHD6, SERPINF2, SLC2A3, VWA8, LONRF1, ZNF277, CFD, TANC1, PLXNB1, SMPD2, DAGLA, RAD54L2, CDC16, LIMS2, TMCO6, PLPBP, HYAL1, HSPA9, CRADD, TSPAN15, TMEM100, SAMHD1, SLC25A11, MAFA, FBXO45, MKRN2, MTAP, PEMT, BCAR3, SEC22C, NEBL, ENDOU, SORBS3, CDC25C, OVCA2, ANKFY1, PHF7, ZBTB16, CYB5D2, GIMAP8, ACAD10, LIMCH1, BIN3, MINK1, KHNYN, CIMIP6, SLC6A4, DAB2IP, ARMC2, INCA1, SLC19A1, KPTN, RBMS2, ZNF609, ARHGEF18, RBM18, SH3BP2, MLH1, TVP23A, PALM, SDCBP2, EIF2B1, FOXJ2, SIN3B, SLCO2B1, EMP2, NUTF2, ENTR1, INMT, CYSTM1, TREX1, ACADS, DOCK4, TSNAXIP1, RILPL2, RASSF1, CMKLR1, GALNT18, TMEM115, GID4, SNRK, HSD11B1L, ADRA1A, CKB, KIF9, C16orf86, TLE5, BAP1, TRUB1, EXOSC7, DOK4, ZMYND15, SENP8, GALC, MED16, LCNL1, TM7SF3, MGAT3, STARD13, CAPN7, MTCL2, SORBS1, TMCC1, TRMT61A, ZNF696, CCDC12, EDF1, MAGI1, N4BP1, DAG1, GSK3B, ARAP3, RILPL1, FRAT2, RFPL3, INSM1, TCTN2, MYRF, GPX3, ARHGEF15, GTF2F1, NHLRC2, RBM5, STXBP6, CFAP54, TMIE, CS, FAAP20, SH3TC2, RABEPK, PI16, GNA11, LZTFL1, ABLIM3, MAPKAPK5, PCBP4, VSIR, COX4I1, HOGA1, ABHD6, THRA, SPACDR, KIAA1671, SLC1A1, GPR62, ATPAF2, SEMA7A, CSNK1G2, PITPNA, CLEC3B, CYB561D2, TLCD2, NCKAP5L, RHO, NEK4, ZNF79, FAM174B, NCBP2AS2, CAVIN2, KMT5A, TSEN2, PEAK1, SH3BP5, MBIP, PAWR, DST, SELENOW, RNF123, ZFP41, ACKR5, TENT2, PTH1R, DMRTA1, DNAH1, KLHL18, COL8A1, ATN1, MTHFSD, AK1, NDST1, GSN, TRAIP, ATOH8, BAG5, INPP5E, CARHSP1, FAM53C, ALKBH5, TXNRD3, MIEF1, BUD31, PPM1F, ACY1, CALM3, PLA1A, C8orf58, ESD, ITIH3, SERPINF1, NHSL1, MFSD2B, MRRF, XPO4, RPL32, DMTN, MAGI3, FSTL1, GRK4, AKAP7, TRDMT1, FSTL3, MYL3, SFTPB, NFATC3, CLDN18, CRK, CDK2AP1, CREB3, DDX28, ULK4, PPIF, PER1, MED26, NRN1L, PPP3CC, COQ9, PMPCA, PLXND1, DNAL4, RCBTB2, SNAPC5, MAP6, SPOCK2, FAM219B, PHLDB1, ATE1, TAS2R1, IQSEC1, LTF, MYL9, RIPOR1, ANO6, PAK2, GLYCTK, ENG, MPI, WNT9A, PCYT1A, HFM1, SPAAR, PRPH, KLF2, TMEM240, ANGPTL7, CHST14, IFRD2, TPRA1, GRAMD2A, RUSC2, NCBP2, STAB1, KIF1C, IP6K1, DPEP2, RPL26L1, RPP14, WNT2B, CIMAP1D, MARF1, ATRIP, MT2A, CDC37L1, ZNF608, COA8, ZNF76, CXCL16, DLC1, SEMA3B, CELF2, ARNT2, RAPGEFL1, CRHR2, EMC8, LMTK1, TACC2, SLC39A8, COMT, MGLL, LCN6, RGP1, CORO1C, TAF1A, EFCC1, LCAT, IBA57, AMT, PCDH12, GBA2, LIAT1, BANK1, CENATAC, NRBF2, RNF113B, KLF15, ARRB1, PEX11G, EDC4, PRIM2, WFS1, ZNF501, TMEM160, GGT6, CCNY, PRKCZ, TRIAP1, PSMB6, PLXNA1, PPARG, CA4, NUDT18, SAP18, CAMKK2, TIGD5, TGFB2, CWC25, ZNF641, ADARB1, DPYSL2, NAPA, WNT3A, IL17D, HSPB6, ZFAT, LGI3, DENND3, MT1M, PROS1, TNIP1, DUS2, ARAP2, APBB3, SPTBN1, EGFL7, NKX2-8, TOM1L2, ARHGAP45, GPBAR1, HIF3A, GAS6, PALM2AKAP2, TJP2, CFAP92, ZZEF1, HTD2, LRRC49, SLC25A25, PHLDB2, CLK3, PITPNM2, INPP5K, HERC1, ZBTB39, VPS33A, SSNA1, BTBD16, GJC2, LRRC32, GIMAP5, MORN3, HBEGF, GCOM1, SNX22, PAPSS2, TMEM74B, ASAP1, MAN1B1, EEF1AKMT2, CCDC15, ABR, GATA6, SMAD7, ZBTB7C, MED4, SOCS2, EFCAB12, SCAP, PSKH1, FAM32A, CAV1, TEX261, INO80C, KLF6, F2RL3, ACER3, PRDM5, LRRTM2, CCL17, COL4A2, GSDMD, GATC, SMG6, FBXO17, AK3, MIEF2, PXDC1, CLDN5, LAMA3, ZDHHC3, RNF167, NISCH, GIMAP1-GIMAP5, STX19, IRF1, AP1M1, HES5, ALDH3A2, ZFP3, ERLN, ENTREP1, HDAC7, ZNF655, SLC22A5, TAOK2, TTLL11, DNAJB12, ZNF358, LSMEM2, NAA80, PARD3, MYO1C, GPR17, FAM3D, SMAD3, RGS12, SLC5A1, ARHGEF26, LRRC23, SLC7A6, STOML2, UBL3, DAPK1, NECAP1, RNF112, SLC35A4, INKA1, GPSM1, NIBAN2, GUK1, VPS39, GTF2H3, ZNF77, SPRING1, LUZP1, ELK3, ADO, RNF187, GIMAP2, PTGDS, SLC48A1, EPM2AIP1, CENPT, UBA7, WWC2, EEF1D, SNAP23, MYL11, STARD3, KLHL31, EML1, SYNGR1, GP9, DCLRE1A, TIMM22, ENTREP2, SLC26A6, NRROS, ENKD1, GNAI2, EPAS1, AVPI1, ZNF423, MYOZ3, NOP14, RTN4, RBM6, ITGA5, AMOTL2, GLT8D1, SKIDA1, ASH2L, SCD5, ARHGAP35, HRCT1, RASSF8, SSU72, FAM107A, MCAT, SPATA6L, CYP1A1, TGFBR3, TMOD3, MLLT10, RIMS1, GTF3C4, REXO1, THAP11, CDC45, FRMD4A, RNFT2, SNRNP35, SEMA6A, TCAP, BRAP, DAPK2, CAPNS1, LCN12, MICOS13, TUSC2, GDPD3, ABI3BP, APEH, PABIR1, ZNF502, ST6GALNAC6, TLE6, PLEKHA1, STARD9, FLII, MAPK15, GASK1A, GNLY, UFD1, ANKRD2, CIAPIN1, DNTTIP2, CSF3, CBLN3, FOXF1, TMEM42, ARMC8, SYNPO, CAV2, SLCO3A1, NDEL1, SCHIP1, MN1, COL4A1, PFKM, MTCH1, PIAS1, MICAL1, ADPRH, PDLIM1, GPR20, RRP9, SH2D3C, TAB1, SCARF1, ZNF707, LRRFIP2, AGPAT2, CNBP, MAP2K5, SPAG8, TNS1, SCAI, RGCC, SSH1, TRAK1, PFDN1, PNMT, DELE1, HMG20A, PPCDC, SMARCD1, VIPR1, CPQ, MIER2, GOLGA4, PTPRM, PLA2G1B, LRRC2, RAP2A, VIM, EFCAB6, STK24, ITM2B, SH2B3, WDR53, UGGT1, IRS2, PTPN21, PIP5K1B, GPIHBP1, CSK, SMTNL2, SLC12A4, ITLN2, CLIC5, IFT88, SNX1, ABCC10, RANBP10, ZNF852, CDHR4, DSCAML1, KL, AMOTL1, NBEAL2, ARHGAP29, EIF4EBP2, ST3GAL4, LRFN3, KLF7, PGM1, FGF22, GRPEL2

Column: 13059_2021_2376_MOESM11_ESM.xlsx-Annotation-Input_ID
Caption: Additional file 11: Table S10. Enrichment results of tumor specific SEs associated genes by metascape
Genes (420): SCIN, SLC35F3, XPR1, ANXA2R, VWDE, RASSF5, LAMB3, SCG5, STK39, TP63, TMEM14C, SPATS2L, CDK5R2, CAPN14, CLDN3, CPD, VEGFA, RNASE6, FKBP6, DNAJC5G, GON4L, ERMN, SLC45A3, QSOX1, TMEM106B, RCC2, JPT2, FABP3, TTC6, SLC50A1, CD2AP, CLIC6, NUAK2, MMP10, SPP2, FUT8, CCNO, MSI2, RHBG, MAP3K13, NARS2, YOD1, TSPAN8, HSPB1, PDP1, KIF14, TRIM50, CD28, UGT1A1, TRAF5, CARD14, RGS16, UMAD1, C21orf91, SLC2A1, INAVA, TUBA4B, EIF3E, SERINC2, MMP13, NAXE, CBX8, GALNT6, RPL24, CYTIP, SOX4, HECW2, DEFB123, DNAH14, DYRK3, KRT20, CCL28, DCST2, SALL4, AMIGO2, DCST1, SPMIP3, ZBTB18, SDK1, FNTB, ARHGAP32, FAHD1, ACAD8, HKDC1, PRAC1, ARL4C, TSPAN13, SOX2, TMEM63C, TMEM267, MYC, CARD11, LPGAT1, UCHL1, ATAD5, ATP9A, PPP1R12B, MATCAP2, ZBTB7C, HOPX, PIGR, AHR, CEACAM3, TBC1D31, PAX7, DTX4, MCIDAS, PTPRR, RGPD1, CNIH4, CCNB2, RIT1, ASZ1, IKZF2, LMNA, RAI14, SLC39A10, DPYD, ABCB6, GCNT3, HOXB6, NHEJ1, CAPN11, TENT5A, LENEP, KLHDC8A, MSTO1, EFNA4, SLC4A8, CLDN4, ETV1, PADI1, CXCL1, RABIF, BCL2L14, SLCO1B3, CYP24A1, HOXB7, CBX4, EFNA3, SLC35B2, AGR3, MAPK8IP3, H2AC12, DPM3, EFCAB5, NEK2, SPOCD1, EMC2, TLR2, LIMK1, SPINK13, RAB29, SIX4, SLC34A2, CEACAM6, FRK, RUNX1, INPP4B, HOXB2, RAD1, TNFRSF21, SLC20A1, ADCY2, MMP1, ARHGAP5, IGSF9B, TOP2A, ATL2, BGLAP, ELF3, H4C4, LDHA, LCA5, IKBKE, DEDD2, GALNT14, ECH1, KRTAP2-3, FOXB1, CCDC80, HCN3, ZFP64, ZNF281, MARCHF10, LAMTOR2, NCCRP1, SLC30A3, STX1A, CEACAM7, MESP1, MND1, C6, SUGCT, ELL2, TFAP2A, NAV1, ARHGEF10L, NFKBIE, COL14A1, ANPEP, RGS2, EPHX1, ANG, RDH11, AMACR, MIPOL1, COG1, FCMR, CNGA3, CERS6, CKAP2L, COL28A1, CCDC138, PRAC2, GLB1L2, IL37, PADI3, SUCO, RAB25, KRT23, SSH2, LGALS7B, SCN8A, DNAJC12, FBXO32, FHL2, ANKRD36C, MESP2, SGPP2, DEPTOR, KIF26B, BRIX1, PADI2, CDC20B, CNIH3, CEACAM5, MACC1, RHEX, PF4, PPM1A, PAFAH1B3, THBS1, HOXB13, SULT1C2, GEM, UCHL5, GGN, SLC30A1, HSP90AB1, DUSP10, NCK2, BCAS1, BEND3, CXCL6, ZNF217, GREM1, PTP4A1, FAP, SLC28A1, DOK5, HK1, DNAJC3, SPTB, LRIG3, NDE1, SLC11A2, SLCO4C1, ZNF526, CD200R1, GALNT7, C2CD4A, GRAMD2B, HNRNPL, FAM111B, EDDM3A, RUSC1, MARF1, ZBTB7B, AKR1B10, LMO3, THYN1, ACBD6, TENT4A, TSHZ2, TCIM, MEX3A, SIM1, ANLN, UTP25, GSTA2, HJURP, TRIO, KLHL12, C1orf105, HOXB9, MRTFB, CLK2, TBX15, RO60, KRT40, SYT2, SYT11, TRIM2, CEACAM4, TTC24, SPAG17, HOXB1, PCED1B, TLE3, TRIM46, MNX1, GSTA1, ITGB8, ZBTB35, CNOT11, IFFO2, TMEM63A, SACK1A, SEMA4B, RNASE4, RNASE1, ANKMY2, TTC23L, SDC1, CDKAL1, SORL1, LGR6, SCGB3A2, SIX1, DPP4, RGS1, RAD54B, MMP7, TUBA4A, PYGO2, CR2, KCNQ3, ADGRF1, CLDN10, RCOR3, FOXA1, NELL1, RUNX2, BZW2, FAM81A, TENM4, CXCL8, UNKL, LIMS1, OSBPL3, BRF1, IL36RN, RAB26, DHRS7, CLDN1, LGALS7, SYNGR3, HOXB8, UBE2T, ZNF322, CCL20, WNT10A, NME3, C4BPA, HAGH, INTS7, PTRH2, MMP3, YWHAG, KRTAP29-1, DTL, SPINK1, BARX2, ADGRB2, GCNT1, AGR2, TOX3, GNA12, LEFTY1, KRTAP1-1, KRTCAP2, TRAF3IP3, C1GALT1, C2CD4B, SKAP1, KCNK1, VPS13C, DNAJC21, H2BC12, BPIFA2, ADAM15, KDM5B, NR3C2, STX6, TMEM244, C5orf34, TMEM121, HS3ST1, SLC26A9, AVPR1B, CCNG2, C17orf58, SP8, LIPH, SC5D, FCAMR, SOX9, RGS17, CRABP2, DZIP1, PRR19, ITPRID1, COX20, GLB1L3, C1orf116, IQGAP3, HMGCS1, SLC29A1, METTL27

Column: 13059_2021_2376_MOESM11_ESM.xlsx-Annotation-Gene_Symbol
Caption: Additional file 11: Table S10. Enrichment results of tumor specific SEs associated genes by metascape
Genes (421): SPP2, SPINK1, C2CD4A, NCK2, MMP1, TTC24, DUSP10, SCIN, ADGRB2, LGALS7B, CLIC6, H2AC12, VEGFA, ARL4C, PRAC1, ACBD6, CERS6, SULT1C2, EFNA3, XPR1, HECW2, IGSF9B, NAXE, RAB25, SLC35B2, DEDD2, KCNK1, ITPRID1, SERINC2, GLB1L2, TBC1D31, KRT40, MMP13, IL36RN, RDH11, GLB1L3, AVPR1B, TSPAN13, CAPN11, RABIF, VWDE, HSP90AB1, TUBA4B, MNX1, RNASE1, TCIM, SLC39A10, RPL24, KRTAP1-1, ANLN, CEACAM6, DNAH14, GON4L, AKR1B10, PF4, EMC2, SPTB, INAVA, HSPB1, PCED1B, GNA12, LAMB3, CKAP2L, SPOCD1, ELL2, TRIM2, FAM81A, C1orf105, HJURP, BEND3, ANG, LGALS7, COX20, CXCL1, CCL28, CNOT11, CEACAM4, ETV1, VPS13C, KRTAP29-1, MAP3K13, LCA5, RAD1, CBX8, CDK5R2, GRAMD2B, CCNO, DNAJC21, MMP10, TBX15, SDC1, LRIG3, PRR19, CXCL8, UMAD1, CLK2, ATAD5, DPM3, AMIGO2, MESP1, DYRK3, GCNT1, ANKRD36C, SKAP1, CCNG2, PPP1R12B, SOX9, ANKMY2, ZNF217, MARF1, ARHGEF10L, STK39, ZNF322, RAD54B, RGS16, SLC35F3, DOK5, TENT5A, TRIO, CDKAL1, KRT23, RO60, GALNT7, SLC50A1, LIMK1, KLHDC8A, BZW2, RGS2, UGT1A1, DCST1, SGPP2, SALL4, PIGR, ARHGAP32, MACC1, SIX1, C21orf91, KRTAP2-3, LAMTOR2, ZFP64, SEMA4B, COL28A1, YOD1, ELF3, BGLAP, HCN3, PTRH2, NARS2, ZBTB7C, ERFL, RHBG, HOPX, TRAF5, ACAD8, KRTCAP2, GCNT3, IKZF2, MYC, RGS17, BPIFA2, C17orf58, SLC30A1, ERMN, EDDM3A, CEACAM3, THYN1, TMEM63C, SLCO1B3, EFCAB5, PADI3, SPAG17, INPP4B, PAX7, TLE3, BRIX1, OSBPL3, SOX2, HOXB7, TRIM50, TNFRSF21, PYGO2, NME3, LGR6, SPMIP3, CARD11, SLC2A1, C6, TMEM63A, RUNX1, ATL2, ZNF281, ARHGAP5, TLR2, BARX2, NFKBIE, NCCRP1, GREM1, RUSC1, WNT10A, TMEM106B, MND1, HNRNPL, TSPAN8, CAPN14, CD200R1, RIT1, TUBA4A, HOXB9, AHR, DHRS7, HK1, RGPD1, ZNF526, CNIH3, ZBTB18, TOP2A, CARD14, DPYD, CD28, PAFAH1B3, KIF26B, LMO3, CD2AP, FNTB, IKBKE, QSOX1, MEX3A, SCGB3A2, SIM1, C4BPA, CLDN1, KLHL12, MCIDAS, MESP2, PRAC2, SYNGR3, RAI14, HAGH, SDK1, GSTA2, TOX3, SUCO, CCL20, DTX4, RUNX2, PTP4A1, SYT2, MSTO1, EFNA4, FKBP6, COL14A1, DCST2, SORL1, CNGA3, SACK1A, AGR2, ZBTB7B, FAM111B, DNAJC5G, HOXB13, HMGCS1, IFFO2, NELL1, STX1A, DPP4, SP8, UCHL5, MATCAP2, MMP3, RNASE6, MRTFB, BCL2L14, PPM1A, FAP, TMEM121, AGR3, CCDC80, RAB26, SLC11A2, GEM, DTL, SLC29A1, LPGAT1, HOXB2, MAPK8IP3, SPINK13, ASZ1, TRIM46, SLC28A1, CEACAM7, BRF1, NAV1, TENM4, CLDN3, NR3C2, SLC30A3, SLC34A2, ANXA2R, SLC26A9, KIF14, SC5D, AMACR, JPT2, KRT20, ADGRF1, PTPRR, CR2, TMEM244, RGS1, RAB29, C1GALT1, GSTA1, CYTIP, TTC6, DZIP1, FOXB1, MMP7, GALNT6, SCG5, RNASE4, METTL27, H4C4, DNAJC3, CPD, YWHAG, BCAS1, CCDC138, STX6, SIX4, FHL2, UNKL, SCN8A, DEFB123, CRABP2, IL37, HOXB6, SPATS2L, MSI2, DEPTOR, SSH2, EPHX1, SLC45A3, NUAK2, IQGAP3, KCNQ3, LEFTY1, TRAF3IP3, SLC4A8, ANPEP, C2CD4B, CLDN10, HOXB1, CEACAM5, PADI1, INTS7, LDHA, NEK2, CDC20B, ITGB8, UBE2T, KDM5B, TMEM14C, TMEM267, FRK, FBXO32, CYP24A1, TSHZ2, SOX4, C5orf34, SLCO4C1, NHEJ1, MIPOL1, LENEP, CXCL6, ZBTB35, LIPH, HOXB8, GALNT14, RHEX, TENT4A, ADAM15, HKDC1, FCMR, SLC20A1, ABCB6, ATP9A, LMNA, TP63, FAHD1, RCC2, HS3ST1, FCAMR, PADI2, NDE1, SYT11, CBX4, TFAP2A, CCNB2, C1orf116, UCHL1, H2BC12, EIF3E, COG1, FABP3, TTC23L, THBS1, CNIH4, SUGCT, DNAJC12, LIMS1, RCOR3, ECH1, FUT8, FOXA1, ADCY2, RASSF5, CLDN4, UTP25, MARCHF10, GGN, PDP1
